Paper: PMC7470232
Source: Rummagene, which extracts columns of genes from supplementary tables. Genes are given as human symbols even where the study used another organism, and not in the table's order.

Column: NIHMS1622403-supplement-Supplementary_tables.xlsx-Supp_Table_1_DEG-GeneID
Caption: with 202 upregulated and 121 downregulated genes linked to the C9orf72 mutation (Fig 1E, **supplemental table 1**)
Genes (231): PODNL1 TRIM25 MPPED2 RGCC ANKRD30B STC1 NAAA YWHAQ EGFR MCMDC2 DNAJB2 TRAPPC13 EMC10 ACACB ZNF10 HMGN1 NQO1 GLI2 SOX13 RIN2 MZT2A RBM47 SPECC1L SYP PSMG4 R3HCC1L NECTIN3 SCUBE2 PLOD1 TEX30 TXK C12orf60 ABRAXAS1 ADAMTS2 DYNC2LI1 EPB41L2 POR TEKT1 OTOGL MLXIPL MTSS1 ACE2 MAP3K2 GNAI2 RCC1 STYXL1 PBX4 FOXK1 GYPE GFAP PDE9A ELAVL1 ASGR1 SLC52A1 MRPS15 TRPV2 PROB1 CTNNBIP1 KIRREL1 ZNF83 CDO1 EBF1 FHOD1 OSGIN2 SPR WDR3 RADIL LASP1 DOK4 RCN2 FOXK2 ADCYAP1R1 FANCB CLN3 NFIC DCAF13 ZNF222 ELK1 HSD11B2 TIAM1 CHST1 SGTA PPP1R3A TBKBP1 RRP12 GDAP2 DUSP15 LRRC8B PHGDH KIN PWP2 TRIM36 GPRIN1 CCDC112 SMIM36 SLC25A36 LRPPRC KBTBD3 C9orf72 TFAP2E ERI2 KCNAB1 SH3PXD2A ANXA9 RBM39 EEF2K CLK4 SPATA31H1 ADGRA2 MYSM1 FYRD1 DLG4 NSMCE4A TRIM9 ZBBX YPEL1 CCM2L DNAJB11 RGS22 LONRF3 SP9 SNPH CLTB PACRGL DBN1 MSI2 FGFR1 LYST TGFBR3 RASGEF1C PLAC8 DNAJC24 KDM4B ZNF524 BCL9L JOSD2 MLPH PAMR1 LMNB2 GXYLT2 SMTN LEAP2 SCGB1A1 RAPGEF3 TAX1BP1 SMARCA5 ELAVL3 DEAF1 IGSF11 MED6 ECHDC1 ROR1 SYNCRIP BCAR1 AEBP1 SPINDOC C2CD5 SH3PXD2B FBXW7 ASPG MACROD1 SYT6 CD53 MKKS TMT1A NAF1 RNF152 SHC2 LOC102723553 MVB12A MED21 GLCE SLC25A42 PPP1R12A CGREF1 CACNG7 RAB40B CDKN2A SIPA1L3 YJEFN3 ARHGAP45 ZRSR2 BTAF1 SNRPA ULBP1 PIGA SMARCD3 RPGRIP1L SCAMP2 CYP4X1 TENT2 ARRB1 PPFIBP2 BIN1 CCND3 GTF2IRD1 HSD17B14 HSD17B7 ZBTB4 SLC20A1 EDRF1 CCDC33 ORMDL1 AHNAK SPTSSB ZFAND1 SSH1 FAAP20 TMEM171 A2ML1 ZNF711 PRAG1 C6orf141 JUND CLEC18B COL6A1 UNC80 TOGARAM2 PHF21B ZNF184 SLC39A10 FAR1 PTK6 TEC SLC2A9 OLAH DSG3 NPAS1 MGRN1 MMUT ZNF565

Column: NIHMS1622403-supplement-Supplementary_tables.xlsx-Supp_Table_1_DEG-HGNC_symbol
Caption: with 202 upregulated and 121 downregulated genes linked to the C9orf72 mutation (Fig 1E, **supplemental table 1**)
Genes (228): HSD11B2 ORMDL1 ARRB1 YPEL1 CGREF1 ACACB WDR3 FGFR1 MACROD1 LEAP2 EMC10 GPRIN1 TGFBR3 GTF2IRD1 ZNF565 SMIM11 SYNCRIP KCNAB1 PAMR1 R3HCC1L TIAM1 SOX13 TOGARAM2 DBN1 TEX30 PWP2 ZNF222 UNC80 RASGEF1C MYSM1 A2ML1 NFIC NPAS1 MRPS15 PPP1R3A CDKN2A CYP4X1 SLC39A10 FOXK1 JOSD2 KIN MED21 LMNB2 TFAP2E BCL9L OTOGL EGFR ZBBX PHGDH CLK4 TMT1A OLAH ASPG SMTN KBTBD3 YWHAQ ACE2 ANKRD30B DNAJB2 KDM4B PPP1R12A SCAMP2 SIPA1L3 SPR ELK1 SLC25A36 IGSF11 CDO1 PLOD1 SNPH CCND3 ERI2 LRRC8B GLI2 PHF21B DSG3 RBM39 LRPPRC SHC2 CLTB TRIM36 STYXL1 YJEFN3 DLG4 TAX1BP1 SH3PXD2B ABRAXAS1 ADAMTS2 MMUT SLC52A1 PIGA LONRF3 ASGR1 SLC25A42 MKKS C9orf72 TRIM9 RGCC RPGRIP1L ARHGAP45 PODNL1 RBM47 GFAP NAAA TRAPPC13 SYT6 EEF2K SPINDOC SPTSSB SMARCA5 HSD17B7 MLXIPL FYRD1 HMGN1 BCAR1 RRP12 STC1 MAP3K2 NECTIN3 RADIL SNRPA EBF1 DOK4 OSGIN2 RIN2 ZRSR2 LYST CCM2L LASP1 SCUBE2 SH3PXD2A PLAC8 DUSP15 RCN2 C6orf141 PPFIBP2 ZNF711 ADCYAP1R1 PROB1 RNF152 ZNF83 ZNF10 BIN1 ULBP1 SYP ZNF524 FAR1 MPPED2 CACNG7 CD53 RAPGEF3 GDAP2 KIRREL1 MCMDC2 TRPV2 RGS22 MZT2A PACRGL SLC20A1 MTSS1 AEBP1 DEAF1 AHNAK EPB41L2 SPECC1L PBX4 ZFAND1 BTAF1 SCGB1A1 JUND DNAJC24 FAAP20 MLPH SLC2A9 ZBTB4 EDRF1 TMEM171 TEKT1 ELAVL3 FBXW7 DYNC2LI1 PDE9A MGRN1 RCC1 TEC TRIM25 SGTA DNAJB11 NSMCE4A C12orf60 GNAI2 PSMG4 CLEC18B ANXA9 NAF1 SSH1 FANCB TBKBP1 SP9 TXK RAB40B MED6 POR C2CD5 CCDC112 MVB12A PTK6 GYPE ZNF184 TENT2 FHOD1 ADGRA2 DCAF13 SPATA31H1 FOXK2 GXYLT2 GLCE ROR1 NQO1 ELAVL1 SMARCD3 CTNNBIP1 COL6A1 MSI2 CCDC33 CHST1 ECHDC1 HSD17B14

Column: NIHMS1622403-supplement-Supplementary_tables.xlsx-Supp_Table_2_Splicing-HGNC_symbol
Caption: with 202 upregulated and 121 downregulated genes linked to the C9orf72 mutation (Fig 1E, **supplemental table 1**)
Genes (98): RNPEP TSEN2 PAM PTPN18 PMM2 PPOX NVL ACTR1B CCDC30 LRRCC1 AK9 NDRG4 HPS1 MIA2 MTSS1 PGAP2 PRPF40B CCDC138 WASF1 IMMP2L ZNF746 RRAGB SAXO6 ECPAS CFAP69 PIERCE1 RAPGEF6 NIPSNAP2 MYH14 ZNF160 EML2 RIPOR1 ANAPC16 UBXN11 CARF SLC43A1 SLC38A6 SCP2 DGKH TMEM131L INTS11 PUS7 SPTAN1 TMEM116 TAB3 PARP2 ARFGAP2 TMEM245 DENND5A GIN1 ARRB2 CEP78 FGD4 HCFC1R1 DNAH2 GABPA FANCL MIER1 CENPE CRCP MRPS18A MYSM1 ZNF418 DGKI GUCY1A1 ARL6IP4 AHI1 SPEF2 LGI3 SWT1 IDUA NEK7 TLE4 RHOT2 PSMD13 ORMDL1 COQ4 PLEKHA5 MBTPS2 EPB41L4B GALNT7 FAM228B KLHDC4 KCTD10 FMN1 BICRAL CRB1 OSBPL11 PIH1D1 ZNF142 SORBS1 NAP1L1 TUBGCP5 OGA EPHX4 STAU1 SIRPA CNTRL

Column: NIHMS1622403-supplement-Supplementary_tables.xlsx-Supp_Table_3_Shared_C9_TDP-GeneID; NIHMS1622403-supplement-Supplementary_tables.xlsx-Supp_Table_3_Shared_C9_TDP-HGNC_symbol
Caption: with 202 upregulated and 121 downregulated genes linked to the C9orf72 mutation (Fig 1E, **supplemental table 1**)
Genes (91): KIRREL1 RADIL TRIM36 SMARCD3 BIN1 GLI2 TRIM9 PDE9A SP9 SH3PXD2B PODNL1 CHST1 RNF152 ARRB1 PLOD1 DLG4 OTOGL FGFR1 CTNNBIP1 RGCC FOXK1 PRAG1 LRRC8B ADGRA2 PPP1R12A TOGARAM2 SLC39A10 CLK4 GXYLT2 IGSF11 DNAJB2 SCUBE2 MLXIPL ACACB PHGDH GLCE RAB40B TGFBR3 EPB41L2 MSI2 PPFIBP2 ADCYAP1R1 ZNF83 TRAPPC13 STC1 RGS22 TEX30 MYSM1 CDKN2A CD53 RIN2 MAP3K2 TIAM1 HSD17B14 SOX13 LONRF3 NECTIN3 TMEM171 NQO1 DNAJB11 NAF1 SYT6 MPPED2 FYRD1 PACRGL FBXW7 DBN1 HMGN1 OLAH TRIM25 LYST ZNF184 MTSS1 RBM39 SLC20A1 DUSP15 COL6A1 GPRIN1 GYPE PAMR1 RBM47 FOXK2 NAAA SYNCRIP HSD11B2 RPGRIP1L ANKRD30B KCNAB1 GTF2IRD1 SPINDOC ROR1

Column: NIHMS1622403-supplement-Supplementary_tables.xlsx-Supp_Table_4_Concordant_Discord-HGNC_symbol
Caption: with 202 upregulated and 121 downregulated genes linked to the C9orf72 mutation (Fig 1E, **supplemental table 1**)
Genes (225): TENT2 FOXK1 C9orf72 CCM2L PHF21B JUND RBM47 ZNF222 SIPA1L3 RCC1 RNF152 FANCB GTF2IRD1 DYNC2LI1 MGRN1 TRIM9 NSMCE4A SYNCRIP CLEC18B LEAP2 ASPG ADCYAP1R1 ASGR1 ZNF565 MYSM1 FAAP20 TRIM36 DEAF1 SLC2A9 TEKT1 TGFBR3 PTK6 CDKN2A ABRAXAS1 RRP12 PDE9A PLOD1 SMIM36 MZT2A SLC20A1 SCUBE2 CLN3 RAPGEF3 SSH1 STC1 MKKS ZNF711 BTAF1 TIAM1 RCN2 MCMDC2 GNAI2 ZNF524 PROB1 NFIC CYP4X1 MPPED2 MRPS15 TAX1BP1 SMARCA5 RPGRIP1L ELAVL3 ARHGAP45 MED21 DNAJB11 TMT1A CACNG7 AHNAK IGSF11 MSI2 BCL9L KIN GPRIN1 GXYLT2 RBM39 KCNAB1 CCND3 ULBP1 SP9 SLC25A36 ZNF10 YWHAQ NPAS1 FGFR1 TBKBP1 MED6 FHOD1 NECTIN3 ADGRA2 PHGDH RGCC ZBTB4 NAAA SOX13 ZRSR2 SH3PXD2B ELAVL1 SYP CCDC112 DLG4 SHC2 RIN2 FBXW7 LRPPRC GLI2 SLC52A1 KIRREL1 AEBP1 CGREF1 MACROD1 SH3PXD2A TOGARAM2 TEX30 STYXL1 CLTB SPTSSB DCAF13 RAB40B TXK TRIM25 SGTA SCGB1A1 TFAP2E CTNNBIP1 BCAR1 HMGN1 ZNF184 TRAPPC13 ARRB1 YJEFN3 LRRC8B PODNL1 CDO1 LYST PIGA SPECC1L DOK4 RADIL PAMR1 EBF1 HSD17B7 MVB12A SPATA31H1 HSD17B14 FOXK2 ANXA9 PWP2 KDM4B SPR HSD11B2 C2CD5 FYRD1 R3HCC1L PLAC8 ELK1 LASP1 OTOGL ERI2 SMTN DSG3 CHST1 PACRGL TRPV2 GFAP ANKRD30B TEC GYPE GLCE LMNB2 TMEM171 ZFAND1 DNAJB2 PSMG4 PPP1R12A SLC25A42 SYT6 PPP1R3A CCDC33 FAR1 YPEL1 GDAP2 SNRPA DBN1 EDRF1 MLPH SCAMP2 DUSP15 SMARCD3 NQO1 ZBBX WDR3 ROR1 MLXIPL MTSS1 EPB41L2 BIN1 C6orf141 CD53 UNC80 RASGEF1C NAF1 COL6A1 ZNF83 KBTBD3 JOSD2 MAP3K2 SNPH OSGIN2 SMIM11 EMC10 ECHDC1 ORMDL1 SPINDOC SLC39A10 DNAJC24 MMUT CLK4 PBX4 OLAH EEF2K POR PPFIBP2 C12orf60 RGS22 LONRF3
